Paper: PMC12191296
Source: Rummagene, which extracts columns of genes from supplementary tables. Genes are given as human symbols even where the study used another organism, and not in the table's order.

Column: children-12-00797.nxml-Table_1-Gene
Genes (5): BDNF CRHR1 FKBP5 MAOA SLC6A4
